Paper: PMC5830331 (part 2 of 3)
Source: Rummagene, which extracts columns of genes from supplementary tables. Genes are given as human symbols even where the study used another organism, and not in the table's order.

Column: 13073_2018_520_MOESM2_ESM.xlsx-Table_S12-Unnamed_2
Caption: pathways of interest were obtained from the Network Data Exchange [44, 45] downloaded on **2**  Supplemental Tables: Additional file 2 contains Supplemental Tables S1-S21. (XLSX 4872 kb)
Genes (2374): KIF5C ARNT CDK8 RCVRN KAT2B NRF1 E2F3 LILRB1 KIRREL3 SOS2 CACNA1C DRD4 EIF4E3 NPY5R ARHGAP15 UPF2 KAT7 SIRPG ALOX12B FOXO1 XRCC4 PAFAH1B1 KLC1 MEF2C GNA12 ARID4B ASB16 AKT3 TRH NCAPD2 IFNG OR8J1 CBY1 TRPC7 GRB7 PRKAG2 EIF4G1 NOTCH3 WNT9B IFNA17 ARHGDIB PSTPIP1 NUP205 CDH6 AP2A1 NPW SMAD2 ETS2 ALOX5 SDC3 OR6N2 AHCTF1 ARID4A SNU13 SUFU TP63 MED12 RPL22 OR13F1 BMX GSR CAMK2A CHUK VAV3 MYL6 BIN1 OR8H2 MYF5 MAPKAP1 NMT1 UNC5A SUZ12 PRPF6 CNOT8 NPHS1 C8G WDR19 GLI3 SKA1 CBX8 TOP1 LRAT UBE2E3 TADA1 CRY2 STRADA TLR4 AFDN RPS6KA3 PRL HDAC9 DTX1 DSCAM CCND1 PML OR51A7 DEFB118 A2M CD3G MCF2 HJURP H2AC17 SDR9C7 MAD2L1 MSH3 APAF1 SYCE2 TBX5 OR51B5 GRM8 GSK3B DGKB AP1M2 NECTIN4 CEP135 OR6A2 COL6A2 NPEPPS SRSF11 PLG FCN1 PER1 ATP6V1H RFC1 OR2A14 PHLPP2 SSR3 ARIH2 PTGDR2 BTC SH2B1 CRY1 ROR1 HNRNPU TERT LRP8 PLCB4 UBR2 CD34 DYNC1I2 NPY1R EGF ARHGEF1 OR10A4 LHCGR ABCC1 RNF144B SUPT7L SUPT5H EXOSC1 TUBGCP6 OR52N4 CNOT4 ORC1 LRP12 MYO5A RELA TNFAIP3 WDR5 TLR8 PKMYT1 OR8G1 OR7A5 HDAC3 EZH2 TNIP2 CTNNA1 ACTN2 AFP RPS5 KDR FANCB CDH4 FURIN TNFRSF1B MYH8 DCLRE1C ETS1 CXADR POFUT1 NRG4 WT1 OR6K6 SEC61A1 CAMK4 ZW10 SMAD3 FGF1 CLPS GNAZ EEF1A1 RIT1 IRF2 SGK1 DHX58 MTMR4 CEP131 DBF4 AMER1 SULT2A1 OR10K2 GPX8 DVL3 OR5T2 RHOB THBS2 POLR2L ATOX1 PDE1B DYNC1I1 MKNK1 USP8 CNTN6 LMOD1 ARHGAP4 OR8J3 EEF1A2 SSTR1 TPR SNAP25 PRKCD OR2W3 OR5D14 CSH1 JUP EXOC6 PTGER3 CHD8 SFRP2 CX3CR1 LIMK1 PPP1R12B CDH12 LRRC41 PRKDC H1-2 TEAD3 SMC1B BCO1 ADD1 UBA3 OR7E24 GPC1 MCF2L CLTB ANAPC1 DHX36 CBX3 KPNA5 HDAC4 MYD88 CEP152 OAS2 CCL11 MDK PHLPP1 SNRPD1 RHO CCL2 GRPR NR3C1 ADCYAP1 USP34 RRH CUL3 ITGAM CBX6 NEK6 NSL1 UBN1 MED13L TAF12 EDC4 FANCG DOCK1 F9 PSMD14 MSH4 TAF4B CCNC ASB8 CNOT6 CA9 ITGB3 CD4 APP PELI2 HEY2 DCTN1 PLK4 BUB3 ZBP1 GAS2 SOCS1 TAGAP CSNK1E TFDP2 ASB4 OR8B2 OPRM1 OR2A2 OR6K3 CCNT1 CHRNE RB1 CAMK2D MAP3K1 ERCC3 ARHGAP33 S100A2 CXCR1 FANCD2 OR6Y1 CNOT3 KCNC2 MYO10 PLCB2 RNF123 MAP4K1 OPN1SW ROCK1 GRB10 PNLIP OR51Q1 OR8D1 PAPOLA OPRL1 OR6B1 PDE10A BLZF1 ADRA1A TYK2 PDE4D CCL7 DHX38 CCL22 BAZ2A TAC1 PLEKHA1 ACTL6A NPAS2 MLN ARPP19 SMAD5 APH1A HTR5A HERC2 GALR3 HRH1 C8A EIF4A3 SEL1L SAR1B FZD9 PLB1 SOCS3 SEC24B ADAM10 LNPEP MAP3K8 DOK1 OR5J2 EED JADE3 ITGB3BP OR51B4 RXFP1 TLE3 OR8U3 BRPF3 MAPK8 MAP2K1 ARHGEF7 PTEN KIF23 NUP153 WIPF2 OR51E1 MLNR ECSIT COL9A1 IL1R2 ADCY3 OR2M3 NOTCH1 LIPE CLASP2 ADAM17 FBXO4 LATS2 RPL3L PIK3R1 MAPK1 RPS14 TPM4 FGA CDK4 FZD1 CNOT10 ARHGAP29 FANCC IGF1 CAB39L PDE3B TRPC1 CASP7 OR10G8 RHOQ RGS21 DNM2 CDON MED30 PPP2R5E ITGB2 UBE2D3 PSMF1 DCP1A FHL2 IGF2 TRIO NT5C2 PSMD13 CSNK1D KIF7 RBBP8 TXNIP FZD7 LIN52 ERCC6 CTSB ATP6V0E2 NUP107 GTF3A PSAP HERC5 MADD ARID1A MRE11 CXCL8 DTX4 POLE SMC4 UCHL5 PPP1R12A CALD1 CHRM4 PLA2G4A SEC23A PTPRC PATJ IFIH1 CDK5RAP2 SEC11C HSPA2 MAP3K6 NEK9 MAGED1 NUP85 EXOC7 DIS3 DGKG BCAP31 GPC5 ARHGAP23 SMARCC1 USP7 ARHGAP5 LEPR EIF2B2 EPC1 LMNB2 TNKS2 GINS2 IRAK3 UBC ARHGEF6 RGS18 HDAC5 SGF29 TBK1 LPIN1 OR1M1 OR10A5 TRIM33 PARVB OR52B6 DEFB116 TCF7L2 PTK2B CENPL NUP160 ST3GAL4 DDX23 UBE3C OR2L2 CD2BP2 PSMA1 HDAC6 ARHGAP9 EIF5B PDCD1 A1CF GLP2R MTNR1B MINK1 PALB2 AKAP13 BAG4 EGR1 MYH15 RFC5 CYFIP2 STAT1 OIP5 CLOCK SKA2 SUPT20H OR5M9 ARPC3 USO1 RPL11 DGKZ TDP1 CDH17 CDC7 PARN BMPR2 ITCH ESCO1 CABIN1 XIAP ECT2 EIF2S3 HTR2C FBXO17 EEF1B2 CDCA5 ARAP1 MTOR CLASP1 CACNA2D2 GNAS MAPK9 ITPR2 CLDN2 DYRK1A EDNRA FGF3 PSMD9 CWC15 PPRC1 STARD8 SNRPD2 RHOT1 GBP6 MGLL MYH11 PTGER2 UBOX5 RPLP1 UBE3A ARHGAP1 ADA SIN3A IGF1R AMOTL1 OGT POLA1 LRP6 BMF SMC1A HHAT SNRPB2 CUL1 FGB PRKAB1 LAT FCGR2B TAF1L BCL9L MCM2 TBP CDH10 RGS20 KDM5A PLXNB1 INCENP SUMO1 BHLHE41 ITPK1 MED14 OR14A16 EPAS1 TAX1BP1 ARHGAP26 CFHR3 NCAPD3 PRKCZ NCAPG2 JADE1 NELFA SRSF4 VIM PLEKHG2 OR10G7 LRP2 MAU2 ERBIN ATXN7L3 OR4A47 BRCA2 PRKAR1A SUPT16H GNAL IL2RA EXOC5 USP9X MSH6 RPS12 FCN2 JAG2 PDS5B OR10X1 PTPRJ MYH7 OR4Q3 CASP10 OR52B2 GLP1R TOP2A PABPN1 STRADB FMN1 FANCA ATP6V1A OR11H4 RPL7 KIF3C GTF2B SMARCA5 RAC1 CASC3 APC OR51D1 GPC2 PRKCG NUP58 CGN BMP2 TEX12 PRKG1 CENPK NEDD4L IL7 SMARCA2 PCM1 ARID1B UBE2I MCRS1 C6 PSMD2 OR8D2 OR2T4 SSTR2 EXOC4 TSHR CDC25B OR6P1 C1S UBE2F CLIP1 PATL1 RGL1 LRSAM1 OR4N4 ORC5 ARHGAP39 COL4A1 PLCE1 UBR1 USP2 CPB1 FRS2 FCGR2A FLNB NF2 LILRB4 NLRP1 RORA CYLD FZD3 SF3B3 PSMD11 JAK1 LRIG1 MAPT RICTOR APOB WASL PHF21A HTR4 AP2B1 ALAS1 APH1B SAG PLEC HIRA BNIP2 FGF6 SPAG9 EHMT1 MATK OR5H6 SDCCAG8 TUBGCP2 DYNLL2 RPS13 OR5A1 PPIP5K2 KIF2A DKK2 STXBP1 TGFB1 BHLHE40 UBE2K RAP1GAP RPL32 PPEF1 PRKACB BOC MOB1B CDC40 RNF43 KDM7A TFDP1 PRMT7 GNG11 INPP4B HRH3 SHC3 MED16 COL9A2 CSNK2A1 KIF2C TNFRSF1A RSPO2 OR5M1 RGS9BP DGKE PIK3R4 RPS3 ZNRF3 ACE2 NRG3 PTGFR OPRD1 ZWILCH SMC2 F10 ULK2 SEC24D SKAP2 MYH4 WSB1 DPEP1 PRKCI SUDS3 PTH2R RPL26 JAG1 PBRM1 AP2A2 OR2F1 ACADM LAMA3 EPS15 SF3A1 OR5M3 SPTAN1 CFH ARRB1 DIDO1 ENO1 RGS12 OR5V1 KDM5B MAP2K3 RPS21 DNM3 CCR2 RSU1 MCHR2 SRRM1 SNAPC4 COL4A2 BRCA1 NECTIN1 OR7D2 SLA2 FBXL3 GNB1 SH3GL2 SPTBN1 ERBB3 ACTL6B SP100 VAV2 KIR2DL4 ARHGAP24 OR2L13 CCNB1 DDX6 RRAGD XCL1 SMG6 ABCB4 MYOF FGFR2 MAP2K7 UBA5 DYNC2H1 RPS4X PDS5A HNRNPR RANBP2 TACR1 WNT10A EPHX2 TAF2 H1-4 OR51I1 NTRK2 ASB5 OR4A16 FANCE KALRN RAF1 NEK7 OPRK1 APOC2 OR52A5 UNC5B METAP2 RNMT OR5L1 COL4A5 OR7D4 SCUBE2 RAD50 OR2T34 OR2L8 NCOA1 TGS1 GRM5 ESCO2 MMP3 POLR2G RGS4 ROR2 SOST OR4A5 AGTR2 APPL1 IPPK SEC24A SPRY2 CPSF1 EP400 PIK3R2 U2AF2 CFLAR TLE1 TKFC KDM4C ASB12 FZD4 SERPINA1 GNA13 RIT2 DNMT3A ITSN1 DAG1 CD86 ELMO1 MYO5B OR10H2 CDC73 PTGDR TAS1R2 KNL1 GABBR2 MYLK CENPF PPP3R1 WAPL SMARCD1 TAB2 CACNA1E TRAF3 ALMS1 MC4R ACTN3 ADAM12 CUL5 KLRC1 CR1 PTBP1 CHRM3 CALCR SSTR3 OR10AG1 ENPEP OR8H1 CD226 SUGP1 SNRNP70 ARHGEF12 CNGA1 TYMS RPS4Y1 RGS9 AGTR1 CTSA SCRIB TADA2B TRIM11 BTK OR2B11 KLRG1 CREB1 RGS7 ITGA4 EIF5 CNOT6L TLR2 MRC1 ESRRA CDH8 TNKS BCO2 ADRA1B SIRPA GRM4 OR4P4 ERCC1 EIF3C PDE7B LRP10 OR1C1 GREM2 MYH6 PIDD1 PRKAG3 RXFP3 FLNA PSMA2 MCM3 CEP164 RBP2 EDN3 OR4C12 IFT172 AKAP5 PRKCB EIF4G3 NLRX1 ABCC8 GNB2 FCER1A RPS6KA1 C2CD5 TAS2R20 E4F1 CRP OR13G1 DPEP3 CLTC OR5W2 SNAP23 NCOA6 CNOT2 GORASP2 INPP4A CPE CTLA4 ADCY1 LIN37 RPS24 UBE2D2 CNTN1 UBE2E2 LY86 PLPP5 RAP1A PTH2 TTC21B AP1S3 CAPZA1 GLI2 ARIH1 EXOC2 FBLIM1 CAVIN1 TRPC6 COPRS OR5AK2 NTSR1 HCRTR2 MDM4 RBCK1 MAML3 VAMP2 OR4M2 ERO1B CBX4 SERPINE1 KIRREL2 GINS4 ITGB5 ARHGAP6 DCTN4 CHD3 ARID2 FOXO4 P2RX7 CTDP1 TERF2IP NCF4 TLN1 MBD4 ARHGAP25 ARPC1A OPN4 ESPL1 GRM1 NUP62 RCC2 WASF2 KIF20A PLCB3 RPL3 ANAPC7 TLR5 RAB6A KANSL1 UBE2G1 ZFYVE9 OR5T1 SF3A2 TNFRSF14 SYDE2 OR52W1 PRKG2 SSR2 PLPP4 LPAR1 GBP2 SPDL1 BRAF PDGFC TP53 NUDT4 ADGRE3 GRAP PDGFB OR10J5 MAP4K3 ARHGEF4 EIF4B UBE2U NCKAP1 NUP98 COL6A1 SIKE1 KIF15 ADCYAP1R1 VAV1 AKT1 ITGAL NEK2 TMED7-TICAM2 ARHGAP44 GNAO1 LTA4H CYP8B1 IP6K3 RAPGEF1 CYP4A22 P2RY12 GHRL C1QC VCL C1R SKP1 RPS3A NRP1 OPHN1 PLAT LNX1 OR8B8 GNGT2 MICB IL5RA ROCK2 POLR2A DRD5 PDGFRA PRKN FASN PCSK6 KIR2DL3 SH3KBP1 ARHGAP36 EPS15L1 AGT LIG3 OR8U1 ANAPC4 HRH2 SORBS3 OR4K5 LPAR6 UBE4A DUSP3 MBD2 RPS23 PSMC4 HSP90AB1 MAP3K5 CFAP251 OR2L5 TAF1B ARAP3 NLRC4 TNFRSF9 OR8B4 CD2AP UBE3B ACKR2 IFNA13 DST RPN2 HMGB1 LSM5 FANCF RPS6 OR5AR1 FLT1 H2BC21 CX3CL1 SMARCC2 NFATC2 RASGRP3 BMPR1B TLR9 LRR1 KPNB1 CDK2 MAP4K5 AP1M1 SYT5 RBP1 PTPN2 ODF2 NELFCD CARD11 DSG3 GATAD2A FKBP4 OR2F2 CASP4 OR51E2 MAG CADM1 GRM7 PFKM EGFR PRKAA2 SLC24A1 GRM6 C8B ORAI1 SNRPF RNF125 CDH11 DBNL NOCT HBP1 CDK11A REL ADCY8 INTU PDIA3 OR8K1 FGF18 HGF SNAPC5 MCM4 RPL35A AGO2 MYH13 OR51B2 YWHAG TSC1 HELZ2 KLHL12 CARD9 SEC24C OR5M11 HSP90AA1 KHSRP PMS2 ASB13 HIPK2 ATXN7 THBS1 SIRPB1 AKAP9 VASP STAG3 FAM13A CEP250 DNA2 CLDN8 OR4N2 ASB6 USP1 KDM3A U2AF1 IFI27 CTSF P2RY1 CFL1 EIF4E FN1 RHOT2 FANCI SET MYH1 ARHGEF11 TNRC6B TCEA1 NPBWR1 PLCB1 PDE6A BMAL1 AKT2 BEX3 RBPJ BRD8 CCL25 CCNA2 FANCM AXL LCP2 XCR1 LRP1 APOA5 NUP214 SFRP1 MAGI2 SUPT3H FERMT2 C3 WNT7A IPCEF1 GOLGA2 GUCY2F OR5AS1 LAMC2 TXN2 TAF1 CCL5 ACOX1 RGS11 UBTF MED23 RIGI ATG7 TIAM1 NRK NFIA GAB1 CTHRC1 TOLLIP TJP2 NFIB RHOJ DGKI MLH3 SPEN RPSA STK4 CDC5L CCKAR CTSL PIK3C3 RPL24 OR2T33 KDM5D POLE2 KIT RAB11FIP2 FGD3 NTRK1 CHN1 KIF5B NR1D1 EVL IL1RAP RSPO3 IFNGR2 APEX1 OR52E6 GNB4 AQP3 SDC2 FBXO45 SNRNP40 CBLB PDE7A TAOK2 LILRA1 NOTCH2 SQSTM1 POLR3K CEP78 SLBP FGD4 BUB1B UTS2R AJUBA MYH9 FPR3 SMURF1 CENPP INHBA AP1G1 MAP3K3 SLK WNT2B KIR3DL2 RSPO1 ERCC2 PROS1 CYP4F22 MCM5 IL6R EDC3 NCF2 NEURL1 LGR4 BCL2 HTR7 RFC4 GNG4 GHRHR MCPH1 MAPK14 UBR4 RALGAPA2 CDK11B LGALS1 SYCP3 FPR1 NOD2 JAK3 CTSV UBE4B KLHL20 UPF3B GPR161 SATB1 FGF5 NF1 NMS CHN2 SGO1 NCAPH RPTOR TTC5 RPL27A MORF4L2 GBP5 KREMEN2 OR6T1 NCK2 AGRN INPP5B CYP4B1 ARHGAP31 OR2B2 MBD3 TNFRSF21 HNRNPL TNFRSF18 CASP1 NCAPG FASLG NFKB1 OBSCN MRC2 HRH4 CRTAM VPS35 VIPR2 TNRC6C TAS2R8 OR52M1 GBP4 ERAP1 GNAI2 WASF3 SIN3B ACTA1 POLR3E IRAK1 KIF2B CD79B PFKFB4 ADRB1 GALR1 PAN3 AQP2 ME1 PRICKLE1 DFFA HSPG2 CD19 TAF1D SUN2 RPA4 GRM2 AVP GPC6 UTS2B GFAP TRIM37 MXD1 WNT2 SYCE1 WDR77 DSG1 NFATC4 ACIN1 EIF2B1 EIF4A2 OR52I1 ZAP70 ADRA1D MYH10 EGLN2 CCL20 TRIP12 FADS1 ZFP36L1 NOS3 DCP2 OR7C2 OR8U8 LSM6 NLRP4 AURKA SMAD7 ACD INSR H3-3A FGD1 SETD7 NTS RAP1GAP2 KL RRM2 CTSG TLE2 H2AC7 CPT2 HECTD3 MC2R OR2A12 PIAS1 ALOX5AP GNRHR ELP4 H2BC14 RAPGEF4 CD80 IFT88 PMEPA1 CDC16 CD44 GNB3 CCM2 STRA6 DMC1 ARHGAP11A OR2K2 OR6Q1 APLN VANGL2 NCBP1 CYSLTR2 TGFBR2 CLDN19 TPM1 CDH15 SPSB1 EEA1 SYK GHR PRKCA EIF2AK2 EIF2S2 PPP2R2A GPX3 OR4D1 RBBP7 RUVBL1 H2BC15 SMARCD2 DYNC1H1 TSC2 POLR2E MAP2K5 OR6S1 HNRNPA1 NPHP4 MED17 ZFYVE16 ERCC5 RBM5 ORC3 OR10A6 RBP3 CNR1 CAMK2B DRD2 PRKCQ CTNNB1 SLC25A1 CRHR1 PIK3AP1 STXBP3 IFT57 PDE4B DCAF1 GRHL1 AGO1 PSMD8 CEP70 APBB1IP ADGRE2 CLP1 ATP6V1C1 PPM1A SRGAP3 ADGRE1 CENPO BCR CENPU POLR1B POM121 OR52R1 OR52E4 DAPP1 F2RL1 PDPK1 MEFV UBE2Q1 NDEL1 OR10Z1 CD3E RBMX ABL1 VPS26A FZD5 PLRG1 EGLN3 SMO WWP1 ENAH SMAD1 PTPN1 OR8H3 ITPR1 EIF2B4 CNPY3 KIF26A HTR1F YAP1 PROK1 TP73 CUL7 DLC1 PEDS1-UBE2V1 UBE2J2 DSCAML1 KIF3B RPE65 IL17RD MYO7A ASF1A FYN GUCY2D RIN1 NCOA3 POLR2B EIF4H INPP5D BAMBI OR51G1 MAP3K7 HCFC1 FGFR3 PLEKHA2 OR4C13 CSTF3 PINX1 MALT1 PTPN11 CPB2 HCK RAB8A NFYA CCP110 RAD51C DYNC2LI1 MAP3K14 IMPA2 PTCRA RB1CC1 GPR37L1 KIR2DS4 TNPO1 IFI35 PCF11 PAK1 SP3 OR4M1 RALGAPB KIF4B SAA1 BCL2L11 HMGA2 KDM5C DOCK7 ANAPC10 HMGCR HIF3A PDE3A BDKRB2 NCBP2 ASB7 ALKBH3 PTGS2 NRG2 RDH10 OR2T12 CENPH MMP9 ADCY9 PIP5K1B CTNND1 HNRNPA2B1 CEP290 LSM4 DHX9 CYTH1 KIR3DL1 DNER OR51A2 TNRC6A ACTN1 NR1H4 CADM3 WIPF1 ANKLE2 PRKACA SEC61A2 EOMES TEX15 SPTBN2 PLD1 OR13C4 ANKRD1 OFD1 WNT11 GRAMD4 FLT4 SYNE2 COP1 CYP7A1 ACKR1 OR2L3 KAT5 CNGB1 EPN1 OR2T6 MME IKBKE H4C8 COL4A3 LGR5 KIF5A GNB5 RPL13A SHB CDC26 RASGRF1 LIG1 OR1B1 SSRP1 OR11H2 MAPK10 CTSO CPSF7 GTF2A1 ARAP2 NCOR2 RAPGEF3 PDCD1LG2 MTNR1A OR51V1 SPCS3 H2AC1 ERBB4 OR2M4 OR1I1 ABCA1 RDH5 CDH2 DTX3L PPP3CB OR52N1 CCNA1 KMT2D SNX3 CLDN15 CPSF3 BTRC KIRREL1 PRDM9 REST TESK1 ZZZ3 CPA3 OR2M2 FZR1 SMARCB1 FYB1 MIB1 MAMLD1 TMPO RNGTT VWF PLCG1 ATP6V0A1 AMOTL2 CD8A COL17A1 FBXW8 CKAP5 ING4 NCKIPSD BMAL2 LPAR4 WLS NPFFR1 CDH13 RPS19 IGFBP7 ADCY5 PLD3 IRS1 PSMA7 SCMH1 WNT5A OR4C3 SF3A3 CACNA1A PPM1D MEN1 RSPO4 FER STAT4 RRAS TXNRD2 VIP PELI3 OR2M7 GUCA1C GTF2E1 ERCC8 NGFR GRM3 TAAR5 CDH18 OR5D13 RASGRF2 GTF3C3 MCM8 OR4C16 OR10R2 OR56A1 SH3BP2 PYGO2 ITGB1 H2AC8 DRAP1 CHD9 XRN1 GABPA OR51F2 PLA2G6 OR10G9 RHOBTB2 IL4 RACGAP1 ARHGAP17 ASB15 RDH16 EIF3H HSPA8 FSTL1 CSF2RB CENPE TAOK3 OR51L1 TPP2 KAT6B EREG AQP8 GNAI3 NTN1 EEF2K PIK3CA HUWE1 TRPC3 PHF20 ASB2 TLE4 FBXO3 H2BC17 RRM1 ST3GAL3 GZMB CDH7 GHSR SYCP1 PIF1 PTCH1 MRGBP DHRS9 FLNC EDNRB OR2T3 OR2G6 IFI16 C5AR2 ARF6 AEN C2 KIF3A RNF4 MARK2 TIAM2 NUP155 CASR KAT2A RPL23 SCTR GATA1 CEP63 PMAIP1 VCAM1 MS4A2 WASF1 CASP8 SH2B2 KNTC1 EXOSC5 ACTA2 S1PR3 YEATS4 UTS2 OPN5 POLR1G TERF2 PARVA CCAR2 CIITA OR5K1 AXIN2 ACVR1B NUF2 OR11G2 DAXX GRK5 OR51A4 ABCA4 NOG PTGES3 PRKAR1B AVPR1A PDE6B CLDN17 PCNT PDE1C IAPP PLEKHG5 TACR3 ITGB7 HNRNPD ABI2 DEFB132 ADCY7 FSHR PDGFD MEF2D CXCL12 STAG1 LIN7A COL4A4 GSN EFTUD2 OR52A1 PSMC6 ALOX15B INPP5A RAB27A RBBP4 FZD8 TBL1X TAF6 VEGFC FBXO11 DUSP6 RAB2A CLDN12 KAT6A LGR6 SEC31A CNOT7 TRAM1 IL4R CDC27 TGIF1 VCP MASP1 ARHGEF3 KCNS3 PRKCE FGF10 PSME4 PSMC2 NSMAF OR4C15 CTBP1 CD96 YEATS2 FGFR4 PCSK5 KIR2DL1 PROKR1 OR4S2 SNAPC3 CBL RPL7A CTSC KITLG TAF3 USP15 OR6B3 TCF7L1 TLR10 RPL17 HTR2A DKK1 ANPEP EEF2 RPL30 GNAI1 FNTA PDGFRB SRSF3 GMIP KDM4B TRAF2 PYGO1 BRD1 CSNK1G3 PTH1R ATP6V1E2 ARHGAP8 ERAP2 THBS4 FPR2 SAP130 FGFR1 RNF182 DDB1 MAD1L1 HLA-G ZBTB17 KANSL3 ARHGAP19 P2RY13 PARD6G GSPT2 TLR7 ITGA1 BRF1 REN COL6A3 OR10J1 NIPBL SYNE1 CLEC5A CLDN5 STUB1 CDK6 CYTH3 OR1N2 CACNA1D H1-5 RPGRIP1L TRIM36 SRGAP1 LIMS2 PRKACG ORC2 MYH3 MYBL2 NRG1 ESR1 GTF2H3 POLR2J ELP1 OR8K3 S100B CEP72 CYCS CHRM2 MAPK12 PSMD5 USP18 PHC3 ITGB4 NCAM1 DCC PPP2R5B TFB1M F2R CYBB OR5T3 BTLA MED24 PPARA FFAR3 CXCR2 P2RY2 DEFA5 ACTG1 ACSL1 SRP72 NCOA2 OR8G5 PIK3R3 TRIM9 CD47 TBL1XR1 NLRC5 KCNB1 NR2F2 DZIP3 CDH9 NUCLEOLIN PENK MAP2K2 OR2S2 OR4K2 OGG1 CD300E TRHR NDE1 ACTR1B PRMT6 SF3B1 NMBR KPNA4 OR9Q1 NUDT11 ACVR1C OR52J3 ZWINT DFFB ELP6 MEF2B PHC1 LHB KLRC2 LSM11 MTA2 RSF1 OR51S1 TCF7 OR13C8 DCTN2 SELL DPEP2 CDC25C SARM1 CCAR1 SRP54 AQP4 HECW1 OR5I1 MED27 H3C2 POGLUT1 INPPL1 S1PR1 MEF2A PTPRU OR6K2 SSTR5 G0S2 SMG9 HDAC2 FBXW7 WNT5B NCK1 C7 PSMD7 PIK3R5 NPSR1 ATR PAG1 ARHGAP35 TAS2R38 ERF RRN3 SOCS2 MBL2 CGAS SPHK1 MNAT1 MYC ADAR ITK CDC25A RPS6KA2 NFATC1 ITPKB OR7G2 PLCG2 COL9A3 KIF11 SYCP2 GTF3C2 EPO ELP2 OR5M8 WNT10B MIS18BP1 AGO3 TREX1 SOCS6 FOXH1 CCND2 P2RY14 RPS2 TSHB TBC1D4 HGS PSEN2 TRPV6 BCL9 OR11L1 UBE2D1 SNRNP200 PAN2 FZD2 SUN1 KMT5A CMA1 DGKK PAK2 PRPF19 GATA3 RIPK1 EGR4 SULT1E1 OR10S1 PDE8A PTGS1 RNF8 PLK1 TOP3A RPL5 MED13 OR13A1 LRRFIP1 OR2C3 TGFBR1 UNC93B1 MYH14 CLSPN OR10H1 ARHGAP45 ARHGEF17 RGS6 CDKN2A NOD1 WWC1 HTR1A FSHB RXRA GNG2 KDM1A MAML2 KDM3B QRFPR GGCX OR8K5 IPMK OR4D5 OSBPL1A KLRD1 ATM CFI UBE2R2 RPL6 GTF3C1 DAPK1 CCR5 STAM2 OPN3 CD200 TADA2A TAS2R1 NUP50 FRAT2 RPL13 CYP4F11 ING5 SPP1 OR4C11 OR4A15 INPP5J WNT7B PARP1 TJP1 TAF9 FOXO3 TAF9B CAB39 ERO1A TCF4 CADM2 RNF6 HSPA1L NGF MAPKAPK5 ANAPC2 MC3R LPIN2 CACNB3 MYH2 CDH3 ELMO2 GADD45A CLDN1 RASGRP2 CLCA2 PDGFA IFT140 PIK3R6 MYO1C TNFRSF4 PARD3 ST3GAL6 TRRAP PRKAA1 B9D2 NPS CCDC88C TAF1C NUP210 ACKR3 ITGA2B PDYN CD74 CCR9 RHOF GAS6 NEDD8 NPY2R ARRB2 CASP2 HNRNPA3 ADORA1 H2AC14 GTF2F1 SMARCA4 RPL15 RPS6KB1 PFKFB2 NRP2 OR8D4 UGT1A9 ZBTB16 CTNNA2 PSMB7 LPL CDC37 AP1S1 HEYL EEF1D CCL23 CACNB2 MYF6 KDM6B POMC TICAM1 FLOT2 OR1L1 OR5L2 DTX2 ATP7A SMC3 P2RY10 CDKN2B EP300 OR4C6 TNIK ACACB NEDD4 PPM1B SMG1 CD36 WDR35 RAB1A CD14 SLC2A4 ERCC4 MYOD1 PPP1CB HDAC7 METTL3 AGO4 PARD6B PFKFB3 PXN MED7 PSMA8 WRAP53 OR14C36 ADORA2A CTSZ LIG4 ARHGAP20 S1PR2 CTBP2 CENPC FGF19 ARID5B WWOX ARF1 ARHGAP30 MDM2 DLL3 OR4K15 POLR2F

Column: 13073_2018_520_MOESM2_ESM.xlsx-Table_S17-Supplemental_Table_S17_Count_of_participants_with_deletion_by_gene_in_exons_according_to_RefSeq
Caption: pathways of interest were obtained from the Network Data Exchange [44, 45] downloaded on **2**  Supplemental Tables: Additional file 2 contains Supplemental Tables S1-S21. (XLSX 4872 kb)
Genes (558): FXR2 RYR1 SPEF2 SMIM10L1 AFF3 SPMIP11 PIK3R5 TEK UCHL5 FOCAD FOXO3B CDH16 CARD9 PDE6C TP53 NALCN CNTN5 IQCB1 ENTHD1 FTCD IFNA6 IFNB1 CILP AHI1 ZNF579 CCDC91 ACO1 KLHL9 SYT1 DDX19B MYEF2 ZNF691 GABRB3 PIK3C2G HSDL1 TNFSF12-TNFSF13 FAM76B CLEC2D MCC MTX2 POSTN DPF1 FHIT LRRC9 SLC25A35 PDIK1L CCDC179 DNAAF10 MYO15B CDKN2A IFNA17 DUSP22 NDFIP2 MAP3K7 EVPLL IZUMO3 PTOV1 LETM1 SMCHD1 HCFC2 STXBP5L GNPDA2 RAB11FIP4 ZNF239 LDB3 DMXL1 WSCD2 ATRNL1 RABEP1 GAK RGS17 APC2 METTL25 SNX19 MSH4 TENT2 LINGO2 C8orf88 SPOPL NPIPB5 PFAS MLLT3 VPS13C SAMD7 EPHA3 PPP1R12A DST RBM26 TUSC1 CCDC171 ZNF644 CCBE1 RNPC3 TDRD1 LCORL VPS13A ATP13A2 PTPRC IFNA2 DGKE PPP1R13L SREBF1 COX11 TIMELESS FRS2 MYH2 HMCN2 CFHR3 TBCD RRAGD KIFAP3 EML5 CSRNP3 MNT EMC6 TNRC18 HECTD2 TRPM5 MS4A15 ABR GDPD5 QTMAN ARRDC3 MGRN1 ACVR1C SKAP2 PTPN2 IPO8 GCA TSEN15 RECK RAI1 NUS1 ERGIC2 ASPA IFNA16 RFTN1 LCP2 ZNF701 ANAPC10 MORN1 IFNA5 MTAP NEDD1 COG6 KDSR SNED1 ZBTB35 PTPRK ZNF57 LRRN3 GMPR LMNTD1 COL18A1 TTK MOB3B JAK2 CNGB1 RANBP17 FKTN TPR CLN6 DUS3L IRF4 CTIF CRHR2 RFX3 CDSN MARCHF1 CCDC39 ANKRD30B DHRS7B CD36 DAPP1 ATP2B1 SYNPO TBC1D24 CCDC102B CIP2A SDCBP WDFY4 ASZ1 OTOGL FOXP2 RTN4RL1 RWDD2A CAAP1 SULT1A4 ERN1 PEPD PPIP5K2 DMRTA1 LRRIQ1 EQTN CENPW ANO5 ADAM2 FLCN ARHGAP12 IFT74 TNFSF12 MIOS IGHMBP2 GGT7 NEK5 BTNL8 ADAM29 MYH14 SCN1A CATSPERD SH3GLB2 RTKN2 SPNS2 LRRK2 MAN2A1 TFPI FSIP1 KCNT2 MMUT PPP1R12C TULP3 RHCE TECRL LAMA2 UBA6 ADAMTSL1 PHF21B TOPORS GPHA2 TOR1A SSBP4 ELMOD2 SLC5A10 ZMIZ1 SNX13 IFNK TBC1D7 C1orf74 SPACA3 RNF17 RAD54B MEP1B C5orf34 ZNF680 USP15 TTC29 RLN1 TRIP10 ATP5PD C18orf54 AP3D1 C9orf72 FGB CEP295 ZSWIM7 SMC2 TESC GRIK2 MBP IFNA8 DENND5A TBC1D32 LGALS9B TMPRSS5 CHORDC1 NOC4L TARM1 ITGA1 MUC19 CDKL3 ADAMTS16 CDH23 IFNW1 UBE2J1 GFPT2 SVIP FOXD4L4 SLC43A2 NAA16 CNTLN COL21A1 MEIKIN DNAJC10 MAST4 TMEM161B CYP2F1 UNC13C FER CEP152 CFAP74 MIER3 TLE4 RAP1GAP2 NDEL1 ZNF337 RABGAP1L TRDN CALB1 NEK7 FADS3 CFAP206 ZNF280D HACD4 PLAA SPX CTNND2 CHN1 VSTM2B ZNF624 SERPINF2 HDAC2 NRXN2 TEKT3 SNCA TMEM235 KYNU GMIP HSPBP1 RNF141 ZNF285 SLC13A5 CRMP1 RNF38 LRRC7 DNAH9 HAS3 GAB1 GRIN2A CCDC178 TTC39B HMGCR GGT6 SLC25A31 SPATA22 CORO7 PTPRQ GKAP1 PIK3R6 RIMS4 SPATA9 WDR90 MYO3A ABCA5 SDC4 JARID2 EPHA6 FLII MGA CRK SRRM4 HMMR NXN EIF3M PWP2 B4GALNT2 PSG6 FCN3 TBC1D26 RUNX2 PIAS4 DLG4 PCLO NAV3 ARHGEF5 XKR3 PGM5 TEX26 ATP11A CACNA2D1 ASCC3 BTNL3 GBE1 DEFB114 BOC IFNA14 SLIT2 ATP8B1 ESD FRMD1 BMP2K ANKRD30BL ZNF678 PIP5K1C MAP2K3 MGAT4C C4orf33 MYO6 NYNRIN CAPN15 AMY2A MAP2K2 SULT1E1 PDE4D NAALAD2 DOC2B SPATA31A3 PRX LMO3 ASXL2 MANEA CATIP ZNF329 SLC24A2 SERPINI2 LMBRD1 ACVRL1 ZP3 DYNC2H1 PTPN20 IFT88 KIF21A DGKB SI CEP120 CCNC EEA1 NTS MKNK2 MDGA2 ACAP3 MPDZ SRSF12 GAS7 RGS21 CDH18 DCN LGALS9C SPAM1 CPZ TRHDE KITLG PKNOX1 ANGPTL3 ELP4 IFNA7 WASHC4 MTA1 PREX1 VPS50 KIF1A KIAA0825 TUBG2 PLAC8 CSMD3 EMCN ADAM18 PRH1 WDHD1 SLF1 NTRK3 CEP85L MROH5 FBXO46 CCDC172 LRRC19 CELF5 TLE1 BTBD3 SYCP2 MYBBP1A SYT14 COL1A2 EPHA7 SMARCC2 ATP8A2 OLA1 C14orf39 CDKN2B IFNA4 SRP68 RB1 IFNA13 PSG8 CFAP52 TYK2 IFNA1 PTPRD ARHGAP17 RLN2 PDE6B KDM4C MLLT1 RB1CC1 GNPNAT1 CYFIP1 PIGN CLUH SMU1 PIP4P2 ZNF138 TMPRSS6 PFKFB2 MYO1F NOX4 ELAC2 ADCY2 PRXL2A PDE2A AP1AR IFNE TVP23B MCTP1 OSBPL8 SCLT1 INTU GNB1L ATP2A3 CAND1 FSTL5 RICTOR CORO7-PAM16 PLK4 TMEM88 AGPS BBS9 CDK8 METTL9 ANHX EYS DNAH5 RUNX1 PSG3 NUP58 CELF2 MAGI1 ACER2 RIMS2 GOLT1B FBXO8 CLCN7 SYCP1 REDIC1 TMCO4 TSTD3P THBS2 BMS1 SH2D3A HGFAC IFNA10 CCDC102A LRBA IFNA21 CD226 ZNF24 TJP3 PLOD2 ELAVL2 ZFP3 MIA2 SULT1A3 LRRIQ3 RBM46 KALRN SNX16 SIRPB1 NKAIN2 SPAST GTF2I

Column: 13073_2018_520_MOESM2_ESM.xlsx-Table_S19-Supplemental_Table_S19_Count_of_participants_with_focal_high_level_amplification_by_gene_in_exons_according_to_RefSeq
Caption: pathways of interest were obtained from the Network Data Exchange [44, 45] downloaded on **2**  Supplemental Tables: Additional file 2 contains Supplemental Tables S1-S21. (XLSX 4872 kb)
Genes (980): POGZ RAB13 MTERF1 SPDYE2 SNAPIN KRT31 TRAPPC14 OR10R2 MRM1 TIPE2 VPS50 CPED1 S100A12 PSMB3 HORMAD1 DUSP23 RAPGEFL1 TOMM40L MUC17 IQUB MOSPD3 NAPEPLD MCU PTX3 SFTPA1 KRTAP29-1 FCRL1 SLC25A52 GATAD2B PBX1 OR10K1 WIPF2 CISD3 FOXP2 TFR2 PSMD3 MSS51 PAPPA2 DDR2 SPRR2B NR1D1 SCNM1 KRTAP9-1 CHRNB2 LRRD1 ANKRD45 TSPAN14 DCST1 SMG5 ZNHIT3 NDC80 FCGR2A PMPCB LCE6A FCER1A SLC26A5 UFSP1 FAM149B1 AGAP5 HEATR9 MPZL1 POP4 S100A16 ARPC1B KRTAP2-3 ALKBH4 ASZ1 ARPC1A PLAC9 CUX1 PRKAB2 SERPINE1 FBXO24 AGFG2 TDRKH ANKRD29 CCL14 DAP3 FBXL20 ISG20L2 SPRR1A ASTN1 PI4KB MSTO1 CNP PSMB4 HAPLN2 SEC24C FCRL6 LDB3 JUP CCND1 ILF2 SELP CYP51A1 POLR2J2 VSIR CADM3 PRXL2A ECM1 LCE3A S100A3 ATP5MF-PTCD1 TBC1D3L TTR EFNA4 GNB4 RNF125 TIPRL DUSP14 COP1 FBXO47 EIF1 F5 DSG1 ANAPC16 COL26A1 ARHGEF2 KRTAP4-8 SFT2D2 SMARCE1 S100A11 SDHC RPL19 RNF138 ARHGAP30 TPCN2 KRTAP9-8 KCNN3 ZKSCAN1 CCL3 CRTC2 PMVK MUC12 USP54 TAGLN2 ZSWIM8 CD5L FKBP10 FLG2 DDIT4 LENEP KRTAP4-4 ACTL6B IQGAP3 CAV2 OR6P1 PON2 PLA2G12B MYL12B CDC42SE1 TNFAIP8L2-SCNM1 SELENBP1 B4GALT6 KCNJ9 INTS3 UFC1 SLC35D4 NT5C3B TNFSF4 KCNJ10 PEAR1 KRTAP9-6 TMEM225B UPK3BL1 SLAMF7 FLAD1 CCDC39 CD1C ADAMTSL4 FCRLA KRTAP3-1 LCE3D AIM2 POU2F1 LCE2D PSMD4 GPR161 ATP8B2 IGSF8 NTMT2 S100A9 GJA8 GORAB FMO4 PEA15 POLR2J TBC1D3H EPHB4 GOLPH3L SLC19A2 CFAP70 HCN3 IMPACT IFT22 CIART MPZ STARD3 TNS4 RASA4 SH2D2A PPP1R9A ANP32E DUSP29 LEKR1 FZD1 CCDC181 THRA PPOX SLC27A3 KRTAP4-5 HDGF P4HA1 KIRREL1 TSACC ANO1 FAM3C CD48 CCL18 GGNBP2 RPL23 ZMIZ1 SYNPO2L PSMC2 ACTL6A CCL4 TDRD10 LMNA TTC14 SEC16B RGS5 TPM3 PGBDF TEX35 OR6N2 GAS2L2 ANKIB1 CABYR KRT28 ARHGEF11 NDUFS2 ZBTB37 ZBTB7B ITLN2 LRWD1 ZNF536 CELF3 SPRR2D ZNF3 LCE2C MRPS14 SOX2 RASL10B CCL5 PSAP IGFBP4 PTCD1 PPP1R3A COMTD1 SLAMF8 CABLES1 MRPL9 MRPL45 MRGPRD NTRK1 GAST SELE MEP1B STAC2 PGLYRP3 MED1 ZNF655 LASP1 SUCO CCNL1 FCGR2C MTCL3 CD244 TBC1D3C TCHHL1 MEX3A KCNMA1 PIGM INSRR GPC2 LMX1A DYDC1 TNFSF18 VSIG8 KRT15 AP3M1 PON1 KRTAP4-9 SH2D1B GRB7 TNN SV2A UCK2 KRT10 RGS9BP DDX52 ANKRD7 PDAP1 CCL16 VCL PIGC MAT1A MYO19 FAM20B SLC29A3 OTUD7B TMCO1 KRTAP9-2 KPNA7 GPR179 HSD17B7 GABPB2 OR6Y1 SLAMF6 ACKR1 LYSMD1 MINDY1 CHST3 ODAD4 MLLT6 CCL23 SLC12A9 IGSF9 TMEM130 OAZ3 NECTIN4 RASA4B NBPF11 ABL2 TOR3A SMURF1 CKS1B MTX1 TMEM79 POLR2J3 GNGT1 PILRA RBM48 SPATA46 NES VGF LRRC3C CASQ1 PON3 SOCS7 GAL3ST4 PRPF3 TRIM46 MDFIC OIT3 ANKRD27 CLK2 MEF2D MMP28 MRGPRF ACLY MYEOV OR10J1 S100A6 STAG3 KRT9 TSTD1 CCR7 NEUROD2 LCE1E LCE3B UHMK1 C1orf105 CLDN15 LRMDA LINGO4 GNB2 DCST2 FCRL2 PTPRZ1 KLHL20 CTSK ASB4 EPO MBLAC1 FASLG SAP25 OR10X1 TSHZ3 BCL9 KRT19 KRTAP1-4 SAMD9L ADAM15 DNAJB12 TES IKZF3 SHC1 KLHL14 AZGP1 RXRG ZPBP2 MIEN1 PIP5K1A ATP1A4 S100A13 ARNT KRT12 DUSP12 SLC39A1 DLG5 CCDC190 TAS2R16 SMCHD1 PCOLCE VPS72 PRDX6 RIT1 CGN AQP4 TRAPPC8 CPT1A TRRAP KRTAP4-12 SLAMF9 AP1S1 MCL1 KRTAP9-3 F11R PEX19 DYDC2 KLHL11 CYP3A43 NUDT13 PNMT CCL4L1 CREB3L4 KRTAP4-2 KRTAP4-1 KRT37 TFEC DEDD SPMAP1 TAF6 KRT32 C10orf105 TBC1D3B CASC3 SMCP SPDYE6 FXR1 S100A7 XCL2 MRPS21 PSMA8 TRIP6 FIRRM PPFIA1 PLOD3 CCL3L1 KRTAP4-11 DPT SEMA4A CAV1 BLZF1 GSDMB AP2B1 KRTAP2-2 PVRIG CHST9 CYP3A7 PDK4 KRT33B ZNF507 PPP1R1B PLAU KRT17 SHE VPS45 EIF5AL1 GNG11 ZAN SPRR2E CDK6 PRUNE1 LRCH4 NBPF20 RCSD1 USP13 RNF133 MUC3A THEM5 WNT2 FCGR3A SFTPD LPIN2 KRT27 GAREM1 JTB ST7 CD247 SEM1 RPRD2 NR1I3 CD1A S100A1 CACYBP ETV3L FAM78B KAT6B LHFPL3 SERPINC1 KRTAP3-2 ANGPTL1 LYZL6 GJA5 CFAP45 TCHH GBA1 RDM1 C1orf54 CDK14 KRT25 BUD31 GMPS AATF KRT13 KRTAP4-3 ASCC1 SDHAF3 KCND2 KRTAP1-5 METTL25B RABGAP1L SPRR2G CTTNBP2 CD1B RUSC1 NUTM2B SPOCK2 USF1 FMO3 SAMD9 DNM3 KRTAP2-4 KRT39 MSL1 MOGAT3 ZNF521 CPSF4 SH2D4B TBC1D3F OR6K3 FADD KRTCAP2 KRT16 ZNF789 MRPL24 PIP4K2B WNT16 RHBG MFN1 OR6N1 S100A7A ZSCAN25 USP21 LTO1 C17orf78 MYL10 OLFML2B PBXIP1 IVL PMF1 SHOX2 KRT23 PRCC KRTAP9-4 C2CD4D TIPARP CYP3A5 KRTAP1-3 P3H4 SH2B2 AP4M1 ZCWPW1 RIOK3 TSC22D4 TMOD4 RPS24 KRT38 SETDB1 KRIT1 GPA33 MTMR11 RARA CRCT1 ACHE DNAJC9 NHLH1 ATP5MF CNPY4 ADK CAMK2G S100A10 ATF6 EPOP PRRX1 HRNR SLC50A1 RPTN S100A14 UNC5B PFDN2 NYAP1 CA14 MCM7 DARS2 FGF3 PLEKHF1 CADPS2 SLC13A1 KLHL10 MEPCE UAP1 DNAJC2 RASAL2 TBC1D3K ECHDC1 RC3H1 SHANK2 GIGYF1 LCE5A KRT20 CALCR GJC3 FEZF1 URI1 KRTAP17-1 FCRL4 VEPH1 DLGAP1 PGLYRP4 FCGR2B LCE1C SSR3 POGK FCRLB METTL4 CYP3A4 MROH9 CCL3L3 KRTAP1-1 TUFT1 TAF4B MET COPS6 ATP1B1 ENTREP3 ANXA9 ILDR2 APOA2 YY1AP1 NDUFB5 CDC6 CENPL XCL1 FGF4 MYOM1 PPP3CB METTL18 LAMTOR4 LY9 MRPL47 VANGL2 OR10Z1 MGST3 SLC25A44 OR10J5 AASS UBE2Q1 S100A4 CWC25 EMILIN2 CCT3 KRT34 SGCE ITLN1 ORAI2 POFUT4 DHRS11 GLMP UBQLN4 GATAD1 METTL13 NAT16 MUC1 KIFAP3 KRT14 NOS1AP DYNC1I1 ZNF394 GPHRB LCE2A CD1E ECD ARL5C PLXDC1 DLX5 CFTR FCER1G DSC3 PEX5L NPR1 CTTN SPRR3 LCE3C KLHDC9 TBC1D3 RXFP4 RPS27 ANXA7 DNAJC7 IFI16 RORC PEG10 TADA1 SSR2 ADCY10 CHD1L MICU1 FGF19 COPA GSDMA HSPA6 FAM185A FMO2 FMO1 POP7 TRIM56 NME7 TNR PKLR CERS2 SF3B4 TRIM4 ZNF503 LASP1NB LHX1 PRRC2C COL1A2 RNF146 SLC25A13 HNF1B ARMC10 CASD1 SPRR2F C1orf226 ZCCHC24 KRTAP9-9 CDH2 ATP1A2 CAPZA2 FAM133B SPRR2A UBAP2L KHDC4 LCE4A RFX5 POU5F1B ANXA11 RIIAD1 PDCD5 LAMTOR2 FCGR3B SPDYE3 KCTD1 TBX19 HAX1 RAB25 SPTA1 LCE1A ACACA C19orf12 NAXE KIAA0040 ERBB2 CFAP126 PMF1-BGLAP S100A2 LTAP1 FCRL3 MYOC POLR3A HRH4 CD1D CCL15 KCNAB1 KRT35 KRTAP4-6 NUF2 FLG DSC2 MAEL MPC2 TFPI2 B4GALT3 BET1 CCDC178 EFNA1 DLX6 NBPF12 S100A5 CFAP141 MYOZ1 APCS MLLT11 NUDT19 SELL DSC1 BGLAP LCE1F OR10K2 RALGPS2 FDPS SOAT1 ADAR BCAN CD84 SCAMP3 SRRT SYT11 DENND4B RELN SFTPA2 FCRL5 ZSCAN21 SYNRG ASH1L S100A8 CRABP2 SPRR4 KRT222 LCE3E KRTAP2-1 THEM4 SNX27 DCAF6 C1orf56 OR10T2 DSG2 LRRC17 KRT26 BRINP2 SCYL3 LRRC52 TSPAN12 GJD3 ORC5 LRRC71 AKAP9 TOP2A GON4L PPIF KRT40 ARHGAP23 RNF148 KRTAP16-1 VAMP4 HEPACAM2 KPLCE CDK12 TMEM254 PRR9 KRTAP3-3 RSPO3 NBPF10 LCE1D NCSTN CTSS ADAMTS4 NIT1 SPRR1B AQP10 TAF15 FMO5 NUP210L TGIF1 PCGF2 CSF3 ETV3 DPY19L3 KRTAP4-7 TTC24 LCE1B PPP1R35 MRPS16 PEX1 TCAP SLC9C2 MRPL21 NDST2 TTC39C LELP1 KRT33A PYHIN1 OR6K6 CHCHD1 PRKRIP1 KIAA0408 LAMA3 DSG3 MED24 DNAJC19 KRT24 GPR52 ZKSCAN5 CCL4L2 ORMDL3 CHTOP ACP6 ZNF687 CCNE1 ZNHIT1 SEMA6C PLEKHO1 PYGO2 CRP UQCRFS1 DSG4 SS18 NBPF8 TADA2A CREG1 VHLL EFNA3 PCP4L1 THBS3 PILRB CYP3A7-CYP3A51P FIS1 OR2AE1 RMC1 HAP1 LCE2B GPATCH4 SPDYE2B RGS4 KRT36 VDAC2 DCAF8 BNIPL LSM8 ING3 CACNB1 OSBPL1A ENSA KRTAP9-7 SPACDR MNDA IL6R SRCIN1 PIGW OR6K2 ZBED8L TARS2 PAQR6 SAMD8 PGAP3 NPC1 IGHMBP2 ALDH9A1 MYL12A CRNN VSTM2B FBXL13 SLAMF1 DPM3 KPRP APH1A CDH23
